Paper: PMC3583716
Gene lists read by software from the paper's tables and supplementary files (Rummagene). Names were converted to human gene symbols, whatever the organism studied; row order is not kept.

Column: 2045-824X-5-3.nxml--Symbol
Caption: analysis of the heat maps showed that mature-OECs gene-expression pattern partially matched hCMEC/D3 (Figure **1**)  Identification of differentially expressed transcripts between the Colony- or Mature-OECs compared to hCMEC/D3 cellsID3TNFAIP2TGFβR1TGFβ1CCL2THBS1BAI 1MMP2NRP2TNFIGF1VEGFCMMP9
Genes (10): CCL2, ID3, IGF1, MMP2, MMP9, NRP2, THBS1, TNF, TNFAIP2, VEGFC
